Paper: PMC13547291 (part 1 of 2)
Source: Rummagene, which extracts columns of genes from supplementary tables. Genes are given as human symbols even where the study used another organism, and not in the table's order.

Column: 41467_2026_76587_MOESM4_ESM.xlsx-G6_Phos_Dissem_v_Primary-Gene; 41467_2026_76587_MOESM4_ESM.xlsx-G6_Phos_Dissem_v_Primary-Gene_Names
Genes (1259): EIF2S1 PHRF1 SLU7 CUL4B AHCTF1 SRCIN1 HJURP RAB3A SPTBN2 IGSF9B HNRNPA1 MED13L PCYT1A PRPF40A PITPNM2 BOD1L1 R3HDM2 INO80B SCG2 SETD1B XRCC6 CCNT2 CHD3 RBM34 AHSG USP36 TAOK1 OXSR1 MKI67 TRMT1 RGS12 SRC SEPTIN9 CENPU PHF6 PDE11A MLF1 NR2C2 RBMX2 RNF20 NOVA1 EVA1A SYN3 FAM171B DMXL1 AKAP11 APP ZCCHC8 KSR1 SF1 VPS4A NDUFA13 MTFR1L SCAF8 PRKAR1A FRMPD3 SLC9A1 COPA CHAF1A SMC1A MCM3 RMDN3 EZH2 EXOC1 WDR26 KALRN NAV1 PCDH1 CHRM2 COIL ASIC1 PRPF3 PRICKLE2 AP3B2 SEC31A ADCY2 UNC80 WDR59 NSD1 ZNF609 NSF SON MIDEAS PIEZO1 NCAM1 ZNF740 SERINC1 BRSK2 BAG6 MRPS16 AMOT SV2A RB1CC1 SLC12A6 SIPA1L2 KCNQ5 INA SCN1A DENND5B RNF169 CABLES1 TRIP12 CENPC USP39 SNW1 ATP1A2 ACAP2 VCPIP1 OSBPL7 EVI5L ARPP21 RASGRF2 PTPRA CDKL5 WNK2 MED1 SAXO6 ING5 CANX CERT1 PHF12 BORCS6 OSBP SPRED3 RIMS2 PRRC2A TJP1 CAMSAP1 SORBS1 WDR20 MAGED4 GLUD1 RCSD1 CLSPN LMO7 ARHGEF17 ATP5F1A SLX4IP ZNF219 SRCAP TBC1D5 ZRSR2 PIK3R4 DLGAP4 MAP1B PLEKHA6 BAD PRPF31 MIEF1 CDH6 AAK1 VANGL1 CTNNA1 M6PR NSD2 SDAD1 POTEF BRAF SCN2A RBM10 RAP1GAP DIDO1 KCNJ6 CTNND1 ALDOA MACROH2A1 CDS2 TMPRSS13 GATAD2B RBM4 SELENON EML1 PDAP1 KHDRBS1 SNAP91 ANKIB1 GABRA1 SALL1 SCN8A TPM3 EGFR MAPK10 PIP4P1 PPP1R12A NEO1 RPRD1A CASC3 EDC3 KCNAB2 PDE4B AMFR PPAN DGKI SLC4A5 UTP3 PROX1 CCM2 FCHO2 RBM5 HDGFL2 TMCC1 LUZP1 TIMELESS EPS8 MLLT6 PSMD11 IRF2BPL SSR1 PRDM2 AHCYL2 CCDC85A MID1 EPRS1 BRPF1 TAMALIN TPM1 MFSD6 CLTC PDS5A HMGA1 HECW1 NFX1 SORT1 CNTNAP2 RILPL1 XRN2 PHKB CLCN2 PRPSAP1 JMJD1C CADM1 AGFG1 AKAP6 TCOF1 PFKM SREK1 HMGN3 AGAP3 FGF13 CADPS EFR3B NIFK DCLK2 CRK CSDE1 CDH18 ZC3HC1 RNF11 AQP4 ATP2A2 SGO1 VPS26B BRF1 SLC19A1 CSNK1E SPIN1 MB21D2 DLGAP1 SRPK2 CCDC6 MINK1 MCTP1 PRKAR2A SUGP2 PRICKLE1 GTF3C1 PML CCDC136 TRPT1 GTF2F1 TPR LIMA1 GREM2 MAPT SCN3A HLA-A AQP1 SLC6A8 CRACD FNBP1L FBXL19 NUMBL DAGLA KCNJ3 DRD5 TNS2 DLGAP2 PGRMC2 GPBP1L1 BEGAIN CDK11A ANKRD34B TEX2 RAMACL TMEM151A SUPT6H CHD5 PPFIA3 STT3B SEPTIN7 ANKS1A ADNP MTA3 RNPC3 GRIP1 ZNF318 JAKMIP2 CACNA1C TMCC2 PCDH7 GOLGA4 ATP8A2 MDN1 SLC23A2 CAMK2A ZC3H4 EIF4G1 ZNRF1 BCKDHA ELFN2 MACROH2A2 RGS7 CLK4 RALBP1 SNTB1 INTS10 CDK17 SVIL KDM1A BRD1 ILF3 MCM2 TGM1 SUPT5H SFSWAP SNN ARPC5L ZC3H18 SLC4A3 ZBTB21 ARPP19 RB1 FAM131B PRUNE2 NOP56 CRACDL XPR1 EPS8L2 KANSL2 ADCY9 PCLO TADA3 YBX1 TNIK CDH10 HMGN1 CPNE6 SPECC1 MAST1 HEPACAM GLRB TMEM245 CCDC61 RGPD1 PRPF40B RSRC2 SMARCAD1 PGRMC1 ARHGAP33 ZHX1 CCNY SYNE1 TRIM46 SYNGAP1 INTS3 ARHGAP35 GTF3C4 GGT7 SAFB GOLGA3 PSMA3 CACNB4 GIGYF2 GRIP2 SEMA6D NOS1 SGTA RANBP2 CLEC16A BLTP3B CEP131 CRKL CREB1 CHD4 CCNK PRKCB AKAP8 EEF1D VAMP3 CRIP2 POLD3 AGAP1 TMEM131 CRMP1 SATB2 CACTIN FOXK2 INTS1 PBRM1 EPS15L1 HNRNPC THRAP3 CAMK2G CDK13 PRPF6 CACNB3 HSP90B1 TOGARAM2 TOPORS HDAC5 PACS1 SASH1 PALLD FMNL2 PHF14 MCC F11R GNL2 PRKAA1 SPTAN1 DGCR8 CCDC88A MRGBP NFIC SRSF9 SRRT SMARCC1 ADAM17 SSX2IP TNC AKAP17A TWF1 SUB1 SPATA6 PABPN1 STMN1 USP8 RIPOR1 RALGAPA1 PRC1 VIRMA SLC12A4 HACD3 NOS3 GSK3A ARID4B TCEA3 TPH2 STXBP5 SIK3 USP7 UTP20 LMNB2 HK1 KCNA6 NRG1 ELF1 PCYT1B HECTD4 CHIC1 RALA TMX1 USP10 GNAO1 CHTOP USP15 SEPTIN5 MYO18A CPSF6 GFAP ANK1 RIC8B STX7 FAM117B RUNDC3A SMARCC2 ELAVL2 AFAP1L1 RAB1B PDLIM4 SUDS3 RPS3A MTCL2 SPRED1 FANCD2 ANK2 GABRB2 CAMK4 EHD2 ACTR1B VPS45 CDS1 RSF1 DOCK6 ARID1A GPN1 SORBS2 SUCLA2 CNKSR2 DLG4 TERF2IP KAT7 HSPB1 CTTNBP2NL ABI1 H1-5 ACIN1 TNRC6C NTRK3 NOSIP XPC MFAP1 ASAP1 TANC2 SLC6A15 LGI4 PDS5B MAP3K10 ADGRL1 USP5 ARHGAP12 SNRNP200 GRIA1 TENM3 CNP GRIA2 FXR1 TNRC18 DIP2C SPECC1L VPS35 RYR2 HCN3 MYO10 FRMD5 RFC1 CARS1 CLN6 SYNPO2 ATXN7L3 ADAM19 DHX8 CHAT DPYSL2 KCNA4 ACTL6A RASA3 EEPD1 CLASP2 LEO1 POLR3C AFDN NRBP2 FUBP3 BAZ1B L1CAM SLC43A2 TP53I11 PHF8 CAMSAP3 KIF18B SMTN ANLN RSL1D1 INPP4A TNS1 HP1BP3 POLR2A CACNB2 ELOA AHDC1 ZNF638 SLC6A17 POP5 JPH1 NOLC1 PTDSS1 ISCU H1-3 CHAF1B ELAVL4 GMPS MARK1 KCNQ2 ZC3HAV1 JMY ARHGEF6 PRPF38A PSIP1 LIG1 MACF1 DAG1 CACNA1A POLR3E EPN2 UBE2J1 ARMCX3 FAM171A2 ZC3H14 TCF20 ENO1 ABLIM3 KSR2 HNRNPA2B1 PCF11 MYH10 ITPR1 GPATCH8 TOP2A PCDHGC5 FIP1L1 ZC3H11C MAP7D1 TPX2 EPB41L3 FNBP4 ERMP1 CAD UBR5 PRPH TBC1D9B DBF4 ABL2 ARHGAP31 HNRNPH1 SF3B1 FAM110B SLMAP KCNK10 DOCK4 SCAF1 OPRD1 ACLY AFAP1 TRIM24 CBY1 CD99L2 OSBPL6 HSP90AA1 ADGRG1 ADD2 CD2BP2 OSTF1 KMT2A CAMKV OR5AK2 SPHKAP DDX51 BRD3 CAMSAP2 ESCO2 NUP155 CTTN MBP PLEKHA5 NLK GRK5 GTF3C3 NOP14 VPS51 CHMP2B FAM76B TMEM185A CARMIL1 ZEB1 HIRIP3 BRSK1 LRP1 SPEN MYO5A LMNA GRAMD1B AHNAK LRRC47 SMN1 CAMK2B FHIP1B EIF5 EMSY BCLAF3 MYEF2 KIF1B KCNB1 MARCKS EIF5B NCOR2 RRBP1 KHSRP FAM234A RHOT1 GPHN WDR70 DENND5A BCLAF1 NSRP1 GRM1 RPS3 LARP7 DBN1 WDR7 PAK1 MAP7 IRF2BP1 PRRT2 CDK12 STX17 GABRG2 CHD2 CCDC82 ARFGEF3 NFASC TOR1AIP1 SMC3 KTN1 NAF1 ELAVL1 IQGAP2 MARCHF1 FRMD4A CIC KCNH7 SORBS3 CHD7 PAF1 ABI2 PRP4K PRKCE DLG3 KCNQ3 RICTOR JAKMIP3 SNX24 ANKRD34A NCAPH2 KIFAP3 ATP6V0D1 RFFL SURF2 GABBR1 PCM1 DSN1 NEXN SPTBN1 PI4KB DYNC1LI2 ZNF652 ARFGEF1 GRIN2A PDHA1 GNAS ADGRB3 KCNH2 VANGL2 HDAC1 CLIP2 DENND1A WDR48 KIAA1671 TJP2 GPM6A BPTF ARHGAP1 IQSEC2 PKP4 SLC25A6 TRAFD1 G3BP1 KIDINS220 RALY IFI16 SF3A1 SRF CSRP1 GNL1 DPYSL5 MYH9 PITPNM3 MICAL3 ADAM9 NCOA7 TGOLN2 DYRK1B ZDHHC5 DDX10 SH2D5 DOCK2 DNAJC5 TRPS1 STAG1 STUB1 STAG2 GZF1 GPR162 ACBD5 CARHSP1 KCNN3 SENP3 MATR3 PLPPR3 RABGEF1 ATRX P2RY1 DTD1 USP1 ZHX2 EIF4B DCTN1 UTP14A KCNC2 DDX41 POU3F3 MTOR HEXIM2 NES SPTB VPS13B PLXNA1 MTA1 HNRNPUL2 SSB ZNF428 SLC9A5 LUC7L3 DLG5 HSPA4L U2SURP GIGYF1 NUFIP2 HNRNPL NKTR LINGO1 ZNF580 ZNF687 SMPD4 BNIP3L PLXDC2 LCK SNRNP70 EFNB3 TP53 EI24 LIMCH1 MTMR12 CPSF7 LIG3 SPIRE1 WIPF2 ARHGEF26 NUCLEOLIN TOMM20 KPNA2 BIRC6 USP42 WRNIP1 PALM2AKAP2 SLC38A1 KRI1 ITPRID2 FGD1 POTEE H1-10 SRSF4 ERICH1 FAM219A PHF10 STK11 HDGFL3 KCTD16 PPIG ATM TSC2 PACS2 NPY1R TP53BP1 PPP1R21 PKD2 PGM2L1 USP54 SNAI1 PCDHGB6 UBR4 PNN LZTS3 TRIM26 SYT1 RERE ATN1 MECP2 KPNA4 HNRNPA3 TENM1 DIRAS2 PRKG2 BCL11B EPC2 ZSWIM8 HNRNPLL ZBTB20 BRD4 RAB12 NEURL4 NFIX MPHOSPH6 GPR37L1 ATXN2L MAP3K5 DEK ALDOC FBXL20 PTGES3 PWP1 TRAPPC14 AMPD2 CACNG2 BOP1 TOP2B AKAP1 BCL11A HUWE1 CIRBP FNDC4 TRRAP BUD13 KCTD12 NIPBL CBX3 DENND2A SMC4 SCAF11 TCEA1 MYBBP1A SNX17 NBEA UTP18 RBM26 FLNA KDM2A LMNB1 PTPN1 LAS1L DDX46 BAZ2A ARHGEF11 CHAMP1 SUZ12 CDCA7L PKN1 USP24 NMNAT1 ATP1A1 ABCA1 NOC2L PAGR1 FXR2 FNDC3A NOP2 NGDN ADGRB1 TMPO CTNNB1 KCNJ11 APBA1 KANK1 MAP4 RBM27 ADGRL2 MED13 OSBPL8 SURF6 MVB12B PPP4R3B SRRM4 SMARCA4 DDX24 CLNS1A CNOT12 DOCK7 NUCB1 ITSN1 SRSF6 ADGRB2 NELFE TRA2A AJM1 PLPP7 RGS9 C5AR1 SH3KBP1 HGSNAT ATP2B2 GRIA4 CPSF4 VAMP4 TRIO GBF1 RER1 CMTR1 STRIP1 CDKN2AIP RRP8 PEAK1 SNX27 SNTB2 GAK TBC1D9 DYNC1LI1 CDK18 PHC2 SYBU PLXNA4 HTT MTSS2 UNG PRKAR2B EIF3CL DHX16 UBL3 PHACTR1 CPNE4 MAPK1 ZNF148 LYN SAMD14 SMARCA2 FZD3 KCNMA1 CDK5 POLL CDR2L ATXN2 MAP2 RCOR2 SLC1A3 SPTBN4 YTHDC1 BICD1 CDK2 IQSEC3 IQSEC1 MARK3 PPP4R3A PPM1E NUP88 TRIM22 RASAL2 CEP68 ASTN1 EPB41L2 BNIP3 DHX34 MYCBP2 SLC4A1AP PIAS1 HRNR HDGF THOC1 ATG2B ZNF711 CD44 SEZ6L CCDC92 SPAG9 USP20 GAREM1 SGPP1 AFF4 ARFGEF2 KIF4A MYO9B MORC2 TMEM94 GRIN2D CADM4 NUCKS1 NSUN2 HNRNPF ARL6IP4 ZRANB2 CBARP CEP170 SETD5 PNKD HNRNPUL1 RPS2 SRRM1 ATP6V1G2 ZKSCAN1 TRIM28 ANTXR1 ALKBH5 ATP2B3 MTMR7 SPEG ZBTB7A NOP58 PPFIA2 CACNA1E PKN2 OSBPL3 NOL8 POM121 C2CD2L CACNG8 NUMA1 MPP2 ZMYM4 RNF130 JAKMIP1 ZC3H13 XKR4 TLN2 RBM15B NCOR1 SSRP1 RPRD2 KIAA1143 SLTM FARP1 ERC2 NPM1 RBMX GTF2I IWS1 PLA2G4A LENG8 DNMT3A SP140L LIMK1 ZNF800 SBF1 UBN1 RBM6 PLPPR2 KIAA0930 VSIG10 PSD3 TMEM184B RCC1 LARP1 PRPF38B SRSF7 EXTL3 PCNP UBAP2L TELO2 DLGAP3 FTSJ3 EDF1 FAM184A NCBP1 SALL2 ATP8A1 ANK3 GABBR2 EEF1B2 RTKN CHRM1 LRWD1 HECW2 SRRM2 SRSF11 NPAS3 MAP2K4 PNISR SACS SYT2 KIAA1217 SUPT16H DMTN WIZ MCRIP1 POLDIP3 PHF3 VIM QSER1 WWOX TUBA3E GTF3C2 DMAP1 KCNT1 ZMYND8 LRRC75A PARP1 CRHR1 DYNC1I2 DCLK1 DUS3L MARCKSL1 CLOCK NDEL1 DKC1 CTNND2 CDK7 FRY RIMS1 STMN4 VDAC1 GOLM2 RFTN2 PUM2 PHF2 APBB1 HEPH MAGI2 BOK PUM1 PRKAG2 RBM17 NFIB CDCA5 LEMD3 PODXL2 HTATSF1 CACNB1 MLF2 ARHGAP23 KIAA1549L HDAC2 PNKP HDLBP USP6 NACA CTIF RSRC1 ZNF462 NUP153 ASB3 PLCB1 MAPK8IP3 SLC1A2 CCDC86 WRAP53 H2AX PRPSAP2 SLC4A4 SENP6 DCAF8 PLEC MUC12 RAF1 ASH2L RBM25 SEPTIN2 SNIP1 FOXK1 GTPBP1 STIM2 SNX14 POU3F2

Column: 41467_2026_76587_MOESM4_ESM.xlsx-G12_Phos_Dissem_v_Primary-Gene; 41467_2026_76587_MOESM4_ESM.xlsx-G12_Phos_Dissem_v_Primary-Gene_Names
Genes (121): CBX3 HNRNPA3 EPHB1 CKMT2 EPHA6 KCND3 PRP4K CACNG8 SPTBN2 NFASC KIF1A JPH1 TUBB3 RIMS2 CAMK2G DNAJC5 ZRANB2 KCNA2 RBM15B DLG4 NFIX GRIA3 SHF SLC6A7 ACIN1 SEPTIN4 PABPN1 TYK2 SF3A3 CACNA1A PLCG1 HPCAL1 DLGAP1 BRSK2 VPS35 MAP2 GRIPAP1 GGT7 CDYL TUBA3E IQSEC2 MARK3 NUCKS1 ARHGAP5 TNK2 SUPT5H NPM1 PDE4B SRRM3 FAM169A DLGAP3 PSIP1 ADGRL3 STMN1 IWS1 ABCF1 TRIM2 CACNG2 LHFPL3 AJM1 DENND2B JUNB KIAA1549L ANK3 MPZL1 NACA MAGI2 GSK3A KIF18B NDRG4 CDK11B ABHD17B RAMACL SEPTIN5 HNRNPUL1 CTNNA2 DLG3 SLC35B2 SNIP1 SAMD14 CHAF1A KCNT1 EPHB4 SDC4 VIM PHIP ARHGEF25 MYO5A TTC7B SPHKAP RIMS1 SPP1 EPHA2 WDR7 HRNR MAPK1 HNRNPA2B1 SYNGAP1 CDK2 MAK16 PI4KA EPHA7 SHB HNRNPA1L2 CAMK2A KCNAB2 ATG4B ZC3H13 SHC1 KDM2A NTRK2 ARHGAP35 BCLAF1 SND1 DLG2 SHISA6 SF3B2 ERC1 UBR4 DENND5A MAPK10

Column: 41467_2026_76587_MOESM4_ESM.xlsx-G12_Prot_Dissem_v_Primary-Gene; 41467_2026_76587_MOESM4_ESM.xlsx-G12_Prot_Dissem_v_Primary-Gene_Names
Genes (1722): SNTB2 SGIP1 SRGAP3 CMPK1 PRKAR2B PDIA3 ARPC1A TMEM87A CFAP20 CFL2 FAM81A DECR1 RAB5A NOP56 MAP1B HSP90AA1 PDS5B CELF1 MAPRE2 COLGALT1 DPP10 THYN1 ACADVL TMED10 WDR1 KCNA3 RASGRF2 COPG2 SCYL1 CCT4 MCM2 RPL21 GLIPR2 EMC4 FAM120A CLPTM1 SMC2 SCN1A CUL5 HNRNPU KPNB1 SORL1 PSMA4 DNAJB14 NIFK CELF2 GTF2F2 PGM1 RPN1 GDAP1L1 MYBBP1A TSPAN7 RRBP1 EFR3B EDC4 LRRC7 RPL18A CNTN2 MYO1B GRIK2 JUP INTS5 TUFM NTRK2 FECH CC2D1A ADCY9 HSDL2 COPS4 OGDH ARHGAP32 SOX8 ATP6V1G2 PA2G4 NCLN FLNA PRDX5 LIMCH1 ART4 DLGAP3 TST AGAP2 POLR2A CAVIN2 HDAC11 ABCC8 TTR TOP2B ATP2A2 ACAT2 REEP2 TOMM20 EXOC1 DLG4 IDH2 FITM2 EHD4 SF1 THOC2 GAS7 COMTD1 PHIP LANCL2 DIMT1 CSDE1 DIRAS1 GLS MESD DLAT FH ZMPSTE24 SF3B2 PSIP1 SLC25A10 ATP1B1 TSG101 PHF10 LPCAT1 ADH5 RBBP6 PSMA6 PTBP1 COX7A2 NETO1 YWHAB CLPP ANXA5 BCKDHB AP3M2 SQOR HUWE1 RAB11FIP5 TAOK1 CP GRM7 LRPPRC RAD21 RPL7A SUCLA2 PDE6D IPO7 HDLBP PSMD8 CADM3 EIF5 SEPTIN7 KRAS NUP160 SHFL DCLK2 SMARCA5 DOCK7 LYPLA2 LARS1 SLC5A4 NEFM SYNGAP1 EEF1B2 WFS1 EPN1 CAND1 MSI2 PTN ATP2C1 UBA1 VAPA OLA1 DHODH PTPRD PRKCE RSU1 USP7 NUMA1 HCN1 ANXA1 HNRNPH2 NFU1 ARHGEF2 NUP93 CCDC127 FSCN1 ECH1 CIRBP PAM PMPCB CAP1 STT3A PSMC4 RFC2 ATAD2 PRKRA FYN ATP9A RIMS1 IGF2BP3 CISD2 ACAT1 KCNJ3 SYN3 PLRG1 MPP3 LMF2 CPSF1 HSD17B12 AGFG2 GPR158 CDH2 SRP14 POLDIP2 CISD1 CTNNB1 PSMB5 RPA1 PKM BCAP31 PSMC2 WDR48 MRTO4 HNRNPC TOR1AIP1 SYT2 CSRP1 THOC5 RAE1 SERPINC1 SKP1 CBX5 BYSL DNAJC6 EEA1 SNRNP200 NXT1 CSE1L TTC7B AHCY COMT SF3A3 ARHGEF7 NDUFS3 RALGAPB CTSB SACS KRT14 SH3GLB1 ACLY KDM1A SEPTIN5 HMGB1 ESYT1 WDR55 EIF3M KIT CNOT10 NUP62 PFKM NUP43 ABLIM1 CNNM2 PABPC1 ATP6V1F COPB2 SLC32A1 EPRS1 LEO1 SFXN3 CYB5R3 TAPBP NEDD8 STIM2 FMO1 PSMB3 APOC3 APEX1 GRIA4 NAT10 ARID1A CEBPZ FXR2 NRXN3 GRM5 MYH11 HSPA12B CLIC4 PCBP2 ACTR3 LYAR LRRC8D NDUFB5 OLFM1 RPS5 CLCN2 GALNT2 PRKAR2A CHD1 PRPF8 HADHA SIDT1 UPF1 ZNF512 AP2B1 SEC23A DHX30 SPCS2 SLIRP OAT FLII PDXK CHD4 NUP214 MRPL39 GAD1 RPS19 PPP2R1A CCT7 MYL12A THOC3 AIFM3 CDC5L RAB3A HDGFL3 HAPLN4 MTREX INTS10 UGGT1 ACSL3 SEPTIN3 QRSL1 PPA2 OSBPL8 SLC25A14 PRKCA PIP4K2A SLC6A5 NIPSNAP1 DNM2 PFN1 RUFY3 ATP6V1C1 RABEP1 ATP5F1B VAMP4 SH3GL2 CPSF6 PTPRS NUP205 RAB21 SYT6 PGM5 ELFN2 PTBP2 ATP2B1 NUP88 CACNA2D3 PLEKHB1 MYH9 CYP46A1 GOLM2 RSF1 NAPG YBX1 DLGAP1 CRYAB TMEM163 TNC LINGO1 LONP1 PRPSAP1 WDR3 DTD1 BCAP29 RBM28 TRIM28 CAVIN3 ACAD9 NUP153 GNB5 HDGF ALDH3A2 PRKCB STXBP6 HLA-A NOP2 ACSL6 MRPL19 ATP6V1B2 SNAP91 HTATSF1 CPNE3 FNBP1L PCP4 STRAP PSMA1 GLG1 PRPSAP2 NOVA2 RAB39B DHX8 MIF BRINP1 PLPPR4 HGS AK9 SMCHD1 COL6A1 MRPL15 ASPH ARHGDIA RAI1 LBR PRP4K RPL3 SLC17A7 YLPM1 CLINT1 AARS1 TMEM9B HEPACAM OPCML VPS35L CTR9 PCLO PFN2 PDE2A ZNF207 CPT1A DGKE EHD1 RCC2 STAG1 NOVA1 AP1M1 ADAM22 LMNB2 MYO1C VLDLR PHB1 MFN2 RBMXL1 FXYD7 EIF3I CACNB1 GOLPH3 SCO1 KARS1 DNAJA2 DPYSL2 IVD RTN3 GET3 CPNE1 MED14 PSMB7 TUBB3 CNN3 SCFD1 ECI2 RBM25 NUP155 THY1 CUL3 TEX10 RAB33B COPS6 DNAJB11 GRM3 RRP1 MRPS10 LETM1 NEFH PARP1 CYRIB CSNK2A2 SMARCA4 NUCLEOLIN LNPEP HNRNPUL2 DAZAP1 EIF3L IWS1 ILF3 STX7 ISY1 KIFC1 UNC13A ALDOC FLOT2 MYO5A SUPT16H FIS1 CNKSR2 SLMAP TMEM209 FGB ALDH1B1 RAB27B BCR STUM RPLP2 ATP5F1A LMNA GNAQ COPS7A GDPD1 CNOT1 HS2ST1 SHMT2 ARHGAP23 TMPO FKBP1A EXOC3 ERGIC1 ACAA2 TPR RAB4A POLR2C DNMT1 EIF2S1 LMAN1 SNW1 GUCY1B1 KIF5C EEF1A2 GLUD1 ERMN ACTL6B HLA-B CACNA2D1 TJP1 RRP1B FN3K TOLLIP SFPQ KCNMA1 DNAJA1 FRG1 PADI2 RPA2 RGS8 RHOT2 PPARD HNRNPDL SH3GLB2 DYNC1LI2 NDUFA6 SMARCE1 PDCD6IP DAAM2 COX4I1 CAV1 SNX17 NCEH1 CYB5A STUB1 DCAKD CDS2 DKC1 SMARCC2 GATM RAB15 L2HGDH CARS1 SPTAN1 TIMM50 GRIN2A EEF1D CPE SYNCRIP STMN1 GTF3C4 GRM2 GRIA1 RPL9 MCM5 POLE3 CSTF3 SF3B3 CBR1 MTA1 SCAI P4HA1 SSRP1 ABHD12 TEX264 PDZD8 KRT16 IGFBP2 FLOT1 CKB GRB2 RAVER1 TEX2 DPYSL5 PCCB MCM4 SLC25A22 ANXA6 XRCC6 CSNK1A1L CTNND2 PTPRN NCKAP1 TIA1 ACO2 SUN1 G3BP1 MTX2 MPZ PCNA FNBP1 SEC24C TMED7 TCERG1 RDX HADH RSL1D1 CKAP4 DBNL PHGDH AP3B2 ZNF326 RBM39 EIF3H GMPS ALDH7A1 IQSEC2 PLXNA4 VPS52 CDC50A NCK2 FLG2 UBTF INPP4A GOLM1 PSMD11 DARS1 NONO ANLN RPL22 PUF60 PRMT8 SLC4A4 MAGT1 HOMER2 OXR1 DDX39A DOCK4 DDX6 CYBC1 PIP4K2B ACAP2 IL1RAP SNX12 HMGN3 MLEC RNF20 CAMK2G UTP20 TMX3 TSFM MRPL47 SLC36A3 AJM1 GRSF1 XRCC5 PRDX1 IARS1 MRPL11 GRIA3 NCDN GCSH CRAT KDELR1 NDRG2 PDHX NAPA CASK CDC40 EPN2 PSMD7 SRPRA VPS45 PPWD1 LPGAT1 STX12 PLOD3 CAPRIN1 EXOSC6 LRRC59 HACD3 RNF7 HSD17B10 BCAT2 GANAB RAB12 GPD2 RPS17 SSBP1 HMGN4 MARCKSL1 LGI1 MDK MARCKS GSK3B FTSJ3 SLTM ACTL6A SSR4 NUDT21 STOML2 EFTUD2 EIF4G3 PRPF31 CEP170 LSAMP ADD2 MTFP1 SRCIN1 HNRNPLL SERPINH1 TARDBP EIF5B SPTBN4 PLXNB1 POLDIP3 SEPTIN10 ROCK2 RPL13A SARNP MCFD2 SLC1A6 PDCD6 MAP2 CYFIP1 PITPNB BCLAF1 NAA15 COL4A1 CDIPT STK24 ETFA NOP58 SLC44A1 ATAD3A CACNG8 ACTR1B ZNF416 HNRNPAB LIN7A SLC1A4 MRPL2 GFM1 NCAM2 TCP1 SNX4 NDUFAB1 ALB IDH3A PRPF19 TIMM17B STMN4 PPP2CA DSTN TPI1 CCDC47 NCOA5 SMARCA1 SUB1 NOS1AP VAPB RTN4 RNF40 CYFIP2 PORCN DDX46 RPL6 KRT17 NAT14 CACNB3 SYNJ1 ILDR2 ZDHHC17 RHOT1 SAFB SDF2 PPIH KTN1 UQCRC1 APPL1 GNAI2 TSLIG3A ZCCHC17 EPHA4 ANAPC7 WDR44 HSD17B11 SRRT RHOA CUL1 FEN1 CDK11B MECP2 PRPF4 LAP3 UTP6 DLG3 CTSD SNRNP70 STX16 AHCYL2 CPNE5 LAMC1 SH3GL3 TIMM8A AUH ACP1 KCNJ4 CCT8 COQ9 RPL13 DHRS7 NFASC YKT6 UCHL1 HK1 AHI1 DDX50 ATP5PO NEO1 CAMKV LARP7 TPM3 CEP76 TTC19 U2SURP HMGA1 GABRB3 TENM1 PDIA4 SMARCA2 TSPAN2 GRIPAP1 COX5B VDAC3 ACTN2 CHTOP TXNL1 PDCD11 ENO2 NDUFA13 DYNC1LI1 CCAR2 SIPA1L1 OGT MICU1 HNRNPM SST CTNNBL1 ERC2 C1QBP IK CLUH ME2 ZC3H11A PNN PGD PRPF38A DOCK3 RPRD2 CKMT1A HSPH1 PRPF38B DDX21 CDC42BPA RUVBL2 SLC25A25 MBLAC2 COL4A2 PITPNA PPA1 FARP1 STX4 RBM3 HSD17B4 PHPT1 LUC7L NUP98 PRPF6 STRN3 CFL1 TM9SF1 BNIP1 XAB2 USE1 CPSF7 SV2A CADPS GMPR FUS POLR2B ACOX1 CYP2D6 EEF2 TOMM6 PRDX2 ADGRB1 FIBP PEBP1 HSPA5 PSMD13 GABBR2 SHANK1 MIA3 LNPK MBD2 MFF EPHB2 CNOT7 RPL36AL NDUFS8 ZMYND8 ATP6V1H MKI67 SDK2 ROGDI SERPINE2 EIF4B C1D GATAD2B SLC25A11 TNIK EIF4G1 TMA7B UBR4 H1-5 COPS3 DMTN MARK2 GTF2F1 RAB22A TMED2 TRIM46 PCCA ESYT2 CAPZA1 CPSF3 CCT6A HSPA4L LIG3 PDP1 HSPA12A SLC25A13 HSPD1 RALY IDH3G CALR GNA13 ISCU PRDX3 FAM3C CSPG5 VPS26B PPM1A TNPO2 CPD GRM1 RPL35A CCNK PIP4P2 PRPH ARHGAP1 CAMK2B PTGFRN FKBP3 GAD2 SCAMP3 CD151 PCDH9 SNX2 TOP2A PICALM CLPX NARS1 SUCLG1 HNRNPL TJP2 HOMER1 HNRNPA2B1 ATP6V1A SNRPB2 LARP4B TRAPPC8 RAD50 ACIN1 MTA2 SLC25A46 COPG1 ADGRL1 CORO1B SRSF6 AP1G1 MACF1 NTNG1 SERBP1 SRSF9 GRIN1 RPS10 EPB41L1 SDF4 PDK3 RPL22L1 FUBP1 SF3A1 NACAD DDX42 MTMR9 ATP5MK ATP5F1C PDAP1 G3BP2 SPIN1 OSBP FDFT1 PSMD6 SLC27A1 LMAN2 SLC25A5 LGMN XPO7 ITSN1 GOLGA7 DCTN4 APOO PDS5A MRPL4 FAM177A1 WBP11 HSPA4 DDX23 LEPROTL1 BZW2 NPM1 SYT1 UGCG RBM10 MAP2K1 STEAP3 MTCL3 NDC1 RBM26 FERMT2 PTPRT SRPRB CAMK2A MTCH2 UGP2 S100B SPTBN2 FAAH PGAM5 ADCY5 CACNG3 EXOC8 GAPVD1 PPP1R8 ARMC1 MTA3 PBRM1 EXOSC9 VPS16 RASGRF1 P4HB DDX27 EGFR KIF5B SGPL1 NDUFV1 DNAJB12 BOP1 CPM ABCB7 SMC4 TNS1 DYNC1I2 HP1BP3 HNRNPA3 DNAJC13 CORO1C RPL38 KPRP EPHX1 MCM6 THEM6 WDR33 PSMD3 DHX9 ACSL4 PPTC7 MLF2 PRDX4 ADGRL3 VGF BDH1 BRIX1 SNPH MAL2 GNB4 PLCB3 SUN2 HTT TMX2 SMARCD1 DDX39B MRPS22 BRSK1 GABRB2 IGLON5 PEX5L CCT5 MIOS DNM1 SPTBN1 DLST DHX15 TOMM40L KLC1 DHX36 CAVIN1 THUMPD1 HPRT1 ATP6V1D NFIX TMED5 SMC1B ERLEC1 CLPTM1L RPL10 CHCHD7 MDGA2 NSDHL SRI MAT2A TAGLN3 MDH2 TMX4 ABHD17B EIF6 ARMH3 FBLL1 GALNT13 STIP1 CYLD CYC1 BAIAP2 BSG SKIC8 CD82 SNRPA MACROH2A2 IST1 CLTC SPARCL1 ZFR ENAH GPS1 VRK1 PRKACB SLC25A1 CAPN1 MMP14 WDR18 KCNIP3 RAP1GDS1 BRSK2 SAFB2 EIF4A3 NDUFS2 KCNC3 RPL4 SDF2L1 GARS1 AMPH SLC8A3 VEZT NADK2 ANKFY1 FKBP8 CNPY2 CBLN3 KIF2A ATL1 SMAP1 NUP133 ATP6V1E1 ANK2 TMEM245 ELAVL3 RBM42 PALS2 SMC3 IDH3B BCAT1 ENO1 ABHD6 MYEF2 EXOSC10 BECN1 SACM1L SYVN1 RPS2 HCN2 USP8 PSMC3 VTI1B EEF1G CTNNA2 TPRG1L TOE1 WDFY1 UBAC1 MRAS RAB6A TRNT1 ITGA6 MTDH SUPV3L1 HNRNPH3 ORAI2 CD5L GNAI3 SON SCAMP2 GRID2 LACTB FXR1 DAAM1 NHP2 ITGAV MATR3 RPL7 SMC1A HADHB SLC4A10 JAGN1 NT5DC3 DDX17 SYNE1 PCMT1 HMGB3 CADPS2 PPP5C FAF2 NUCB1 MT1F TMEM214 ZNF771 BUB3 ABCD3 RELCH NLGN2 MTOR MTMR7 OGDHL CUL4B HYOU1 TAF15 MRPL12 CNDP2 VAMP1 GPHN SUGP2 HEATR1 BEGAIN NDUFA12 PHF14 LRRC47 DNAJC5 SAP18 SRSF5 SF3B4 KLC2 SNRPC SECISBP2 ABR RAP2A DNM3 SEZ6L2 MAGI2 AP2A2 CD2BP2 TIMM10B PLCG1 KHSRP YWHAZ THRAP3 STAG2 ATP1B2 ALDH3B1 SART1 PARP14 SBF1 EPHB1 ERC1 PDHA1 EIF3D AFG3L2 PSMA3 ATG9A DLG2 MTX3 EP400 ERP44 SRSF12 NWD2 TPBG CDC37 MMUT LGALS1 GABBR1 AQR LUC7L3 GID8 APP FABP3 DNAJC3 VPS35 TENM2 POMGNT2 PDK2 EXOC5 CASKIN1 MRPS24 NDEL1 API5 PPIF AIFM1 SLC8A1 SEPTIN11 MCU PRKAG1 CSNK1E PTPRJ DES SEC63 ARF4 NUP85 SSB SCAMP1 PRPF40A SND1 NRXN2 HM13 RCC1 DIP2C THOC6 TENM4 METAP1 PNISR RBM15 TKT TPM2 LMNB1 EMD BAZ1B ACACA ZNF638 EHD3 HMG20A TP53BP1 KCNAB2 TMED9 TOMM70 PARK7 CACNG2 PHF3 UBE2J1 LAMA5 NIP7 UQCRC2 PABPN1 RGS7 SNX27 ATP6AP2 ARID2 MTHFD1L SEPTIN4 PRRC2A FOXG1 CRNKL1 NUP54 ANKRD29 ENO3 HNRNPF NETO2 GABRA2 PI4KA DDX5 FKBP2 EIF3F RPL18 ZFYVE1 UHRF1 FBL NRGN DPP6 MYH10 NNT PCK2 HDAC2 TRIR ATP6V0D1 GSTM3 PI4K2A NCBP3 PRKAG2 ANKS1B SLITRK5 PRKDC DPM1 SLC30A6 GOLGB1 IGF2R PTDSS1 BCKDK CNNM1 ASS1 PRAF2 PPFIA4 CAPZA2 PITRM1 TUBB6 CPOX DAG1 AZIN2 COPA ARCN1 YTHDC1 CTCF VAT1 CCT3 SOD1 ISCA1 FRMD5 CACNA1A PSMB4 TAGLN2 TMT1A CYP2J2 RRP36 GORASP2 PPID ADAM10 OXCT1 GGT7 PURA CPNE4 EIF3B TMEM178A VDAC2 ANK3 VIM SOD2 VAMP2 SLC17A6 SLC18A2 HPCAL4 GTF2I DOP1B SLC6A9 PLS1 MAP1A AFG2A ADNP EIPR1 CADM4 NRXN1 TRIO RPL5 BRD3 ATP1A3 ELMO2 NRN1 SLC27A4 INPP5A EXOSC2 TXNDC5 POGZ CERS2 SF3B1 FASN WTAP PYGM TP63 PES1 SORBS2 FMNL2 IMMT ENPP6 ASPHD2 LGI2 UBAP2L CD81 TARS1 COQ6 TCEA1 DDOST KIAA1217 PDCD5 STT3B GLYR1 ABCB1 HNRNPR EXTL3 PSMD2 NDUFS5 TLN2 RAB2A TMX1 COPE DCLK1 VDAC1 CAPZB PSMB1 SARS1 OSTC ANXA3 LAMP1 TM9SF2 LDHA TANC2 ROBO1 RPL10A DMD CAMK1D TINAGL1 WDR37 ABCA13 PAFAH1B1 ADAR ANXA2 NUCB2 RPL12 DYNC1I1 VPS33B EIF4G2 PPP3CA ILK NUCKS1 NCAM1 ACOT7 WDR7 SUPT5H CHP1 CCT2 NDRG4 NF1 ELAVL1 PPIG ELOB PPM1H GRID1 AK2 PYGB POLR2E ALDH5A1 WIPI2 PSPC1 NPTX1 ALDH2 PEX11B IQGAP2 DLD RPL27A APMAP NEFL RAB1B SRP68 PTPRZ1 HIP1R HDGFL2 PPP2R5E KCNA2 COX7C ALDH18A1 PSMB6 PPP2R5D CLASP2 MCCC2 ZC3H18 RPL29 EIF2S2 SPRED2 DLG1 PHACTR1 RRP12 C1QB PSMD12 CNTN1 PGS1 BLOC1S1 FLNC RAB24 TUBB8 BIN1 PPP3CB NCBP1 RAB3C PAM16 ALDH1L1 ISCA2 AMBP TMEM43 PGK1 CNP TIMM22 RAB31 NEBL DEK CAT OSBPL1A TPM1 CUL2 RALYL GIT1 ATP2B3 SYNJ2BP PPIL1 TMED4 FUNDC2 DDX18 PPFIA3 PRKCG CDCA7L HOOK3 TRIM2 LCORL ERMP1 ASH2L PRKAR1A GDAP1 CHCHD2 OSBP2 HSPA8 TRIP12 MCM3 CADM2 PRMT1 GRPEL1 GABRA1 GRIA2 AK3 EMC1 MORF4L2 ACTN1 LIMS1 HNRNPUL1 TDRKH SEPTIN6 USP9X ME3 NDUFAF3 XRN2 KRT5 ETFDH RPN2 SLC1A3 CDK5 GNL3L XPO1 PCYT1A GAPDH NXF1 LAMB1 GRID2IP TRRAP POLB PSMA2 RSPRY1 SEPTIN2 COL1A1 CD9 TMEM230 LSM14A ARL8A RAB8A CADM1 HRNR PPIB TOMM40 PDIA6 SBDS SLC30A3 CKAP5 NES CLIP2 AP2A1 RBM14 NRDC TOP1 HCFC1 U2AF2 SEC13 ELMOD1 GOT2 RTCB EPS15L1 KHDRBS1 DDB1 SLC2A1 NIPSNAP2 LLGL1 ATP6V0D2 IGSF21 ECE1 NMT1 HNRNPH1 HSD11B1 GDE1 KHDRBS3 TRAP1 TRA2A PTPN11 SCN1B

Column: 41467_2026_76587_MOESM6_ESM.xlsx-2h_incub_vs_ctrl-kinase; 41467_2026_76587_MOESM6_ESM.xlsx-1h_incub_vs_ctrl-kinase; 41467_2026_76587_MOESM6_ESM.xlsx-Cold_wash_vs_ctrl-kinase; 41467_2026_76587_MOESM6_ESM.xlsx-10_BF_vs_ctrl-kinase; 41467_2026_76587_MOESM6_ESM.xlsx-Cytofast_vs_ctrl-kinase; and 5 more
Genes (338): MASTL DDR2 AKT1 HIPK2 EPHA1 PHKG1 PIM1 MAP3K15 WNK3 CDK14 GRK1 BMPR1B CDC42BPA FER DYRK1B SRMS MET DYRK3 PRKX PAK3 IKBKB MINK1 RIPK4 EGFR AAK1 TNIK CLK3 MAPKAPK5 FGR DDR1 GRK2 DSTYK EPHA4 TGFBR2 MAP4K4 CDK3 PDK1 DAPK2 PRKACA FGFR3 LATS1 MAPKAPK2 CHEK2 RIPK2 GRK4 DYRK1A MKNK2 SLK TBK1 EPHA8 PASK MATK STK3 MAP3K20 TP53RK LATS2 FGFR1 ACVR2A PAK2 CDK2 PAK6 NIM1K AURKA TNK2 BMP2K SBK1 PRKCG MARK2 IGF1R PTK2 SGK1 TSSK2 EIF2AK1 CLK4 DCLK2 MAP3K6 CDK12 DAPK3 MAP3K9 ACVR1 TEK MAPK9 TXK CHEK1 CAMK2D ALK UHMK1 EPHB2 RIPK1 MYLK NEK11 GRK5 LTK HIPK4 MAP3K3 GRK3 CDK10 SNRK CAMK4 PLK1 WNK4 MOK BTK EEF2K MAPK11 SRPK2 LRRK2 NEK2 MAPK1 RPS6KA3 PAK1 CDK7 BRAF FLT4 RPS6KA5 CDC7 TTK CDK19 TEC CDK4 DYRK2 PRKD2 MAPK3 MST1R MAPKAPK3 ULK2 MAP3K19 MST1 PDGFRA CDK18 STK11 GCK NUAK2 IRAK1 TTBK2 STK17A ATR PKN1 PRKCE MYLK3 INSR HUNK STK10 SYK NTRK3 PRKCB TNK1 PRKCI SIK3 IKBKE CILK1 PAK4 NUAK1 STK33 MAP2K2 FES MYO3A MKNK1 TRPM6 MAP3K1 CAMKK2 ACVR2B MAPK15 OSR1 MOS NEK1 MAP2K5 AKT2 JAK2 PRKACB ROS1 NLK RAF1 CDK9 MYO3B PTK2B ULK1 STK24 SGK3 MELK CDC42BPB EPHB4 LYN STK32C MAK RPS6KA4 TRPM7 BMPR2 PINK1 PRKD1 TLK2 PHKG2 PRKCA ATM MARK3 SMG1 RPS6KA2 MERTK CDKL5 DYRK4 MAPK10 KIT NEK7 SRC KDR AKT3 HIPK3 MAP4K5 TYK2 CLK1 FGFR4 ROCK1 NTRK2 CDK8 RPS6KA6 PLK3 FRK NEK9 PRKDC EPHA5 CSF1R PRKCD PIM3 EPHA6 MARK4 EIF2AK4 VRK1 MYLK4 EPHA7 RET PIM2 FGFR2 CDK13 MAP2K1 CAMK1G PKN3 CHUK PAK5 CDK17 VRK2 ITK PLK4 BRSK2 IRAK4 PKN2 ROCK2 EPHB1 FYN BLK CAMK2B RIPK3 SRPK3 STK16 GSK3A CDK6 PBK MAP3K21 LCK MAP4K1 PRKD3 STK25 TSSK1B EPHA2 NEK5 MAP3K5 MUSK AXL SRPK1 EIF2AK3 EPHB3 NEK6 STK32B TLK1 FAM20C MAP3K2 SIK2 GSK3B DAPK1 BRSK1 EIF2AK2 FLT3 MYLK2 ZAP70 HCK ERBB4 PRKG1 ERBB2 HASPIN NEK8 BCKDK MARK1 JAK1 CDK1 CDK5 ACVR1B HIPK1 CAMK1D TYRO3 PRKG2 TSSK6 NEK3 CAMKK1 STK26 MTOR DCLK1 PLK2 MAP3K11 CSK NEK4 MAP3K10 TAOK2 TTBK1 WNK1 MAPK7 EPHA3 PTK6 ERN1 CAMK2A JAK3 BMPR1A CSNK2A2 CSNK2A1 GAK INSRR PDGFRB CIT CLK2 CAMK2G GRK7 BUB1 CDK16 GRK6 CDKL1 NTRK1 TGFBR1 STK38L FLT1 MAPK8

Column: 41467_2026_76587_MOESM9_ESM.xlsx-G6-Gene
Genes (29): CDKL5 TRRAP GRK5 CDK17 NRBP2 DCLK1 CDK2 MAST1 PKD2 FYN CDS1 MAPK1 LCK HCK KALRN NTRK3 KSR2 RAF1 BRD3 TRIO GRK6 SRC DCLK2 SPEG GSK3B GSK3A PEAK1 LYN CAMKV

Column: 41467_2026_76587_MOESM9_ESM.xlsx-G6-Target
Genes (18): GSK3A HCK GRK6 GRK5 MAPK1 ITCH LYN CDK2 CDKL5 SRC FYN GSK3B HCLS1 LCK PKD2 TBK1 RAF1 TXK

Column: 41467_2026_76587_MOESM9_ESM.xlsx-G12-Gene
Genes (11): EPHB4 EPHA7 GSK3B MAPK1 NTRK2 EPHB3 EPHA2 EPHA6 KALRN GSK3A EPHB2

Column: 41467_2026_76587_MOESM9_ESM.xlsx-G12-Target
Genes (8): EPHB4 GSK3A MAPK1 EPHA2 EPHB3 GSK3B EPHB2 NTRK2

Column: 41467_2026_76587_MOESM12_ESM.xlsx-Fig3d-kinase
Genes (120): MAPK15 EPHA1 EPHA4 DYRK3 GRK3 MATK CDK2 CSNK2A1 HIPK3 CDK1 CDKL5 MAPK8 CDK18 CDK3 PLK2 DYRK4 MAPK11 FGFR1 DYRK2 TLK1 TP53RK CDK5 NEK6 CDK8 EGFR SRPK2 SRPK1 FGFR4 DYRK1A GRK5 FES FLT1 JAK3 PINK1 BMPR2 MTOR FGFR3 CDKL1 PLK1 CAMK2G CDK7 GRK2 CAMK2B DSTYK CHUK NLK MOS ZAP70 SYK CDC7 LCK GSK3A ERBB4 EPHA8 GRK4 MAPK10 GRK7 ACVR1 IGF1R FGFR2 MAPK1 UHMK1 MAK CDK14 CILK1 HIPK4 HIPK2 TGFBR1 CDK4 NTRK1 MYT1 NTRK3 CDK6 BMPR1A ATM INSR TXK MAPK9 INSRR ACVR2A CLK3 TYRO3 CDK17 CDK13 PDGFRB GSK3B SRPK3 CSNK2A2 RET CDK10 EPHA2 GRK1 CLK4 MAPK3 VRK2 BMPR1B DYRK1B CDK16 ACVR1B CDK19 GRK6 CLK2 CDK9 HIPK1 LATS1 CAMK2A TLK2 SRMS MOK MAP2K6 MAP2K4 MET HCK ACVR2B PLK3 EPHA5 PTK2 FAM20C CDK12 CLK1

Column: 41467_2026_76587_MOESM12_ESM.xlsx-Fig4c-Disseminated_G6_prot
Genes (879): MIX23 RGS7 PHF3 CACNA2D3 WASHC4 HNRNPU SPTBN4 ITPR1 NUDC ATXN2L BDH1 SLC30A3 SPINK5 MAPRE3 MFSD6 TPM3 GRIN1 CLSTN3 RANBP6 ATP6V1G1 VLDLR KCNA6 KRT18 ESYT2 ADGRB3 NCKAP1 BOD1L1 AIM2 ZFPL1 MRPL2 SH3GL3 TRAPPC6B FBXO41 ATP8B3 CDC42BPB CCDC88C RAP1GDS1 ABCG1 OGDHL BRSK1 YWHAH ZNF518B PDK2 TMED7 CAMK2G GPC1 PML ITM2B CNOT10 CSE1L PIP4K2B DHODH TMEM43 ETFDH LEPROT IPO7 GGT7 CEP350 NRXN2 RAB22A SLC43A2 CNPY2 GRIA2 UBAC1 NCAPD3 SLC25A20 ATG9A GNG12 PARP14 EN1 KCNA2 TMEM132B MAP3K3 C1QA RABL6 SVOP HOMER2 ABCD2 FUNDC2 TMEM230 GABRA2 ANXA2 SIN3B CADPS PODXL GBA2 CLEC16A SLC9A1 LYZ XPO4 GRM1 EXTL3 AK9 PPM1H CHCHD7 GPM6B HCN4 DCAKD ARPP19 SYNPR STOM ST8SIA3 CPNE6 BTBD17 LIN7A DCD REEP1 OPCML CRIP2 DNAH8 DCLK2 PDE10A SEPTIN10 ACAP2 SHISA4 SCAMP3 GUCY1B1 MYO1D CALR NMT1 SYT1 B3GNT7 TPT1 MSN LMO7 GALNT16 IQUB WDR44 GRM4 WDFY1 NGDN ART4 ATP6V1C1 KCNQ2 GABRA1 SNX13 LNPK CDS1 TUBAL3 TYRO3 DLGAP2 TENM1 MIA3 AK1 CACYBP EDC4 PPFIA3 PRPF40B INPP4A MYL4 PRKAR1B RCN2 TJP1 TTC7B CNOT12 NLRX1 KCTD12 POLB TCERG1 IMPACT KCTD16 AK2 AGXT2 KRT26 RGS7BP ADGRL1 PLEKHN1 ALDH1B1 CADPS2 VPS35L NBAS MT-CO1 DUSP3 PPARD SLC6A17 ADAP1 GABBR1 VAT1L FARP1 NDUFS2 DNAJC13 FRY EIF2S3 ABCG2 C1QTNF4 CSNK1A1L VPS53 SLC4A8 ACAN ATP2B2 TOMM40L DLGAP5 SYT17 TTR CTNNB1 SLC8A1 COPS6 SLC38A3 KANK2 UBL3 HECTD4 EIF3M TMEM35A SH3GLB2 CRMP1 TMEM47 RASGRF2 SLC9A6 MACF1 MPP2 SDHD SCAI TXNL1 PPTC7 ADGRB1 DGKA GFOD1 TPRG1L ZDHHC17 JPH1 SELENOT PALS2 ADORA1 LRRTM1 GAD2 USP9Y C2CD2L CD34 PCNA KCNMA1 SLC30A6 TNR ITSN2 TENM4 TECPR1 DNAJA2 CACNG2 CACNA2D2 PDE6D STX10 AP1B1 GDPD1 LASP1 CKMT1A SNAP91 SPTB GSK3B RHOT2 PPP1R9B ARAF CACNB1 GPR37L1 RETREG2 MLLT1 VPS50 PCDH17 WFS1 UBE2O TGFB1I1 KIFAP3 CLPTM1 VCL AP2B1 HPCAL4 RBBP6 RPL27A EXOC1 BPNT2 NDUFA10 ATP1B2 TRA2A ABCA1 GDAP1 GABRB2 ALB DGKI MYH10 SV2A ATP6AP2 SMC4 RNF20 SCAMP5 CDK16 OSBPL10 POLR2C SYN2 RABEP1 CPNE1 CPXM1 EBAG9 RAB6A MTARC2 FCHO2 ATP2B4 LACTB CELF2 DCAF4L2 KCND2 NFASC RGS20 SANBR TAF15 ATP6V1D IDH3B GPD2 STMN3 KCTD4 HDHD2 PAFAH1B2 DLAT MVP MRAS SLC12A6 SLC38A2 TRIM23 ACTN2 ODF1 RAB31 ELMO2 SYT2 TBL1XR1 DOCK3 SPTBN2 RALGAPA1 NRXN1 PRMT8 SOD1 HAPLN1 ATP11B PCDH1 ALG9 ARHGAP44 PRMT1 ASH2L SVEP1 CKAP5 KCNN2 CFAP46 ADCY9 SQOR KRT14 AGAP2 ETFB RANBP1 RPS2 EPN2 PDHA1 SERINC1 PITPNA CNP NF1 CAVIN3 FBLL1 VPS52 SEC24C SNX6 DLG4 NBEA STX7 COL4A6 KCNH2 DNAJB1 JUP CDH2 CCDC63 DIP2B API5 KRT16 MRPS22 PGM5 SRC SGTA SLC24A3 RFTN2 ECI1 KIR3DS1 RIMS2 LAMB1 MXRA5 ACTRT3 CAB39 ITGA6 PSMD4 ABCB1 GRK2 DLG2 ITGA7 GABBR2 GPHN ASTN1 ACYP1 CLPP MCU DGKB EPN1 EPHB2 ITPR2 PIK3C3 CLTA DAP3 RBM5 ZYG11B ARC PRKCB RASAL1 TMEM63B ATP8A1 NRXN3 HEATR6 CNTNAP2 PPP2R5E TRIM33 DGKZ PACSIN3 GRM7 PRPH ILDR2 VPS8 FBXL20 YKT6 EXOC5 DNAJC5 KCNIP4 PABPC1L2A FXR2 NID2 JCHAIN NMNAT1 GPD1L SIRT5 IQSEC2 TUBB6 CADM1 EXOSC8 STAU2 PDHX PPP2R1A TAGLN3 FAM81A RYR2 ZFYVE9 CDH13 GRIN2A YWHAZ CD47 NRAS GOLPH3L DZIP1L PTPRS LGI1 YME1L1 AIMP2 MACROD1 AEBP1 ATL2 VAC14 PIK3R4 KHDRBS1 DIRAS1 PHGDH PYGB ELAVL3 STXBP5 UTRN COXFA4 QARS1 SEC31A CACNA2D1 CASK KIF2A OCLN PRRC2B CNR1 CAMK2B CDC42BPA RAB3D NOP58 SCN8A SUN1 HLTF SUDS3 DLG3 CPLX1 USO1 L1CAM DOCK1 CTTN ANK3 VTA1 UFD1 MAPK3 CNNM2 MGRN1 ADGRL3 ABRAXAS2 PTK2B KCNAB2 MORC2 COPS4 NEDD4 RBMXL1 TIMM23 MOBP OLA1 INTS5 ARHGEF7 NPTX2 SLC25A19 PCBP2 HRNR PPM1A MARK4 RAB39B KPNA3 GSN PLCB4 CCDC90B THNSL1 TSPYL2 LRRC73 PIEZO2 SYNGAP1 FABP5 CLPB PPP1R9A FAM120C SLC23A2 PARL CACNB3 SLC25A6 DLGAP3 RUNDC3A GOLGA7B DHRS7B SPG7 WDR91 ELAPOR1 CYRIB ASTN2 ARHGAP35 VEZF1 LAMA5 STRN3 VAMP2 EML2 SV2B CLTB SLC1A1 MYO5A RAI1 INA COQ7 ENPEP KCND3 SLC6A9 EIF6 FMNL2 GABRB3 CAT MLF2 CBLN1 PPP3R2 DAGLA SRCIN1 SYNGR1 RAB15 USP5 DNAJC19 MACO1 PIP4K2A TMEM65 BMPR2 PCSK1N MYOF SNX2 COL6A1 TMEM245 TPPP3 ACTN1 ALDOC CAMK2A PDE6C THOC1 CD5L ATP6V1E1 RAB33B VPS72 TENM2 ARHGAP32 MYO6 GOLGA7 TSPAN9 KRI1 NCAM1 NDEL1 APOC3 ADCY3 GSK3A ATP2B3 ANPEP ARHGEF10L ATP6V1H TUBB3 TMEM11 FBXL16 ISCA1 FLOT2 AGAP3 SCN1A MRPL3 PSMD6 OLIG2 FKBP1A WDR48 STX8 SYNJ1 KCNC3 PRRT2 ELMOD1 KIF5B PAK2 SACS ANXA11 MTX3 GRID2 CPEB3 PPME1 TMX3 PSMA2 LRRC7 WASL ACSL6 RAB2A DNM1L EDIL3 ERMP1 TRAPPC11 PCLO ZNF662 SAMM50 ABHD11 CACNA1E ITPR3 RAB3A PLXNB1 MAPT GHITM PI4K2A PSD3 GDAP1L1 LY75 LRTM3 TXN NUP88 COL4A1 ATL3 PGM1 AGPS DENND2A NGEF HSD17B13 ROGDI NFU1 HMBOX1 DISC1 EFR3A PDK3 GRIA1 GPSM1 OLFM1 RAB3GAP2 PSMB5 CSRP1 RAP1GAP TPM1 VCAN DOC2A ERP44 RRP9 SLC35E3 NDUFS7 KRT5 DIP2C ANAPC2 SPARCL1 CLDND1 FXYD7 PC SLC25A51 RGS6 PCMT1 SELENOF ATP5MJ PLS3 SLC4A3 DERL1 CCDC22 AP3M1 ACOT13 RAB3GAP1 C3 POLDIP3 NHP2 MARK1 ABCB7 TLR8 KCNA4 NAPG WDR47 FN3K EPHA4 MAPRE2 DMBT1 FN1 CAP1 FRRS1L LAMP1 NPTXR EPB41L3 APPL1 RRAS HSPA12A GLRX5 PLCL2 NDUFA5 MYH9 GNB5 GANAB VKORC1 VPS33A RHEB NCK2 LUC7L MPC1 ADCK1 NIT2 TNS1 KCNJ10 TUBA4B COPS3 AGO2 RASA3 ANK2 ZC3H11A CLTCL1 ADAM11 SRGAP3 SEPTIN5 HPRT1 SUCLA2 TRAPPC9 CCDC136 DARS1 ECI2 SVOPL ANKH HSPA2 SSH1 SFXN5 COQ9 SNX17 MIEF1 TTN DCLK1 MRPL14 BPNT1 DNM1 CD151 SLC2A1 TMCC1 ELFN2 PPP1R21 EPS15L1 SLC44A1 SFN ARFGEF3 PQBP1 WDR37 MAL2 MMAA BCAS3 ZC3H15 STX4 DYNLT1 HPSE2 SLC8A3 SYDE1 GRIA3 ZFR2 CPE TJP2 PTPN9 VPS25 EFNB3 STK39 AAK1 ICAM5 UBR4 HUWE1 CDK5 SYT11 PRKAR2B OSBPL8 HIBCH DLGAP4 TAOK1 SCO1 BRAP PTGES2 TMCC2 FAM120A PHF21B TM9SF2 PFKM CYTH3 TCF25 VIPAS39 PHYHIP CCDC88A ZC2HC1A STAM AJM1 CACNG3 LINGO1 NELFCD ITGB1 AMPD2 DNAH10 SBF1 FECH ENO2 SYNGR3 TMPPE PPP3CA ABI1 TOLLIP AP3M2 SORCS2 LGI2 LEO1 ATP1A2 PLPPR4 NME3 AUH SYN3 ADGRL2 NDUFA13 PRXL2B ERI3 DBNL DNMT1 ALKBH5 CAMKV CDC123 NDRG1 VPS33B CACNB4 MICOS13 AGFG2 ACLY ATP6V1B2 CCNY FSD1 ACSL5 MACROH2A2 KRT6A SLC25A12 ATP9A MED14 FGD2 ANK1 TPP2 PDP1 DNAH5 CNRIP1 RHOT1 NPTX1 GSTM3 KRT6B
